Source: Rummagene, which extracts columns of genes from supplementary tables. Genes are given as human symbols even where the study used another organism, and not in the table's order.

Genes (6): CELF1, ELAVL1, LIN28A, LIN28B, MSI2, RBM3
Column: v1.xml-Table_2-RBP

Paper: PMC5927824
